Paper: PMC5080580
Gene lists read by software from the paper's tables and supplementary files (Rummagene). Names were converted to human gene symbols, whatever the organism studied; row order is not kept.

Column: srep35900.nxml--Kinase
Caption: PKA were included. Further, PKG, CKI, CKII and INSR has each a phosphorylation site (**Table 1**)  Prediction of putative phosphorylation site in EULP sequencePKCPKGCKIIINSRPKACKI
Genes (5): PRKG1 CSNK2A1 INSR PRRT2 CHKA
